Source: Rummagene, which extracts columns of genes from supplementary tables. Genes are given as human symbols even where the study used another organism, and not in the table's order.

Genes (13): MIP, AQP6, AQP5, AQP10, AQP1, AQP7, AQP9, AQP2, AQP4, AQP12A, AQP8, AQP11, AQP3
Column: cells-08-01316.nxml--Organism

Paper: PMC6912568
